Gene lists read by software from the paper's tables and supplementary files (Rummagene). Names were converted to human gene symbols, whatever the organism studied; row order is not kept.

Genes (43): ABCD3 ABCC1 ABCA4 ABCA5 PPIA ABCA9 ABCC4 ABCG4 TAP2 ABCF2 ABCC10 ABCB8 ABCG2 ABCD2 ABCB9 ABCD4 ABCC6 ABCB7 ABCC3 ABCB1 ABCE1 ABCC5 ABCA12 ABCA6 ABCF1 ABCA13 ABCA7 ABCA8 ABCB11 ABCD1 ABCC9 ABCG8 ABCA3 ABCA1 ABCC2 ABCB6 ABCA10 ABCA2 ABCG1 TAP1 ABCB4 ABCF3 ABCB10
Column: antioxidants-08-00303.nxml--Gene_Symbol
Caption: µM, the expression profile of the ABC superfamily genes was affected considerably (Appendix A, **Table A2**)  Effect of silychristin A and its derivatives [10 µM] on ABC superfamily genes expression profiles in HOC/ADR cell lineGene SymbolPPIAABCA1ABCA2ABCA3ABCA5ABCA7ABCB1ABCB2ABCB3ABCB6ABCB7ABCB8ABCB9ABCB10ABCC1ABCC2ABCC3ABCC5ABCC6ABCC10ABCD1ABCD2ABCD3ABCD4ABCE1ABCF1ABCF2ABCF3ABCG1ABCG2ABCG4

Genes (30): ABCC6 ABCA2 ABCC10 ABCD1 ABCF1 ABCD3 ABCC5 ABCG4 ABCA1 ABCD4 TAP1 ABCA7 ABCA3 ABCB8 ABCC3 ABCF2 ABCC1 ABCB6 ABCB1 TAP2 ABCF3 ABCG2 ABCG1 ABCB7 ABCB10 ABCC2 ABCD2 ABCA5 ABCE1 ABCB9
Column: antioxidants-08-00303.nxml--Unnamed_0

Paper: PMC6720199
